Source: Rummagene, which extracts columns of genes from supplementary tables. Genes are given as human symbols even where the study used another organism, and not in the table's order.

Genes (32): CDC25B, MAPK14, PRKCE, HMGCR, CXCR3, AR, FAS, LRRK2, ADORA1, MTNR1B, FAAH, MAOA, GLI1, PPARA, IDO1, PRKCA, MTNR1A, CDC25A, MAOB, CNR2, GLI2, TRPA1, CNR1, PRKCG, EGFR, PRKCD, TRPV1, ACHE, HTT, STAT3, HTR2A, ADORA2A
Column: mmc1.pdf-49-Protein

Genes (32): HSD11B1, SHBG, PDE4D, CA2, KCNA3, SQLE, TACR2, PLK1, PER2, TDP1, SLC5A2, VKORC1, PLB1, CYP2A6, PRKCH, SLC5A7, DHCR24, F2, NLRP1, PDE4A, EIF4A1, PSEN2, NR1H3, PTGS1, KYNU, DAO, NR1I3, CA1, MMP13, PLA2G1B, PDE4B, MSR1
Column: mmc1.pdf-50-Protein

Paper: PMC11267028
